Paper: PMC4479415
Source: Rummagene, which extracts columns of genes from supplementary tables. Genes are given as human symbols even where the study used another organism, and not in the table's order.

Column: NIHMS691115-supplement-1.pdf-0-Genes
Caption: by 80% (Fig. 1c) and HNF4α protein levels were almost undetectable (Fig. 1d and **Supplementary Fig. 1a**)
Genes (34): ABCA1 ABCG8 ACADL ACADM ACAT1 ACAT2 ACOT1 ACOT4 ACSL1 ALDH2 ASL ASS1 CPS1 CYP27A1 CYP2C18 CYP2D6 CYP2E1 CYP3A4 CYP7A1 CYP8B1 F10 F11 F2 F5 F7 F8 F9 LCAT NR1H4 NR1I2 OTC SREBF2 SULT2A1 UGT1A6
